Gene lists read by software from the paper's tables and supplementary files (Rummagene). Names were converted to human gene symbols, whatever the organism studied; row order is not kept.

Genes (39): ANKRD1, AP1G2, ARGLU1, BIVM, C15orf62, C19orf25, CCNL2, CEMIP, COX5A, CRYBB3, CSAD, CSNK1A1L, EZH1, FAU, FBL, GAB2, GADD45GIP1, GOLGA8B, KIAA0319L, KRTAP3-2, LDB3, LRRC47, NUP88, OR10A4, PAN2, PID1, PRRG2, PTGR2, PTPRH, RBM26, RSF1, SPTLC3, STIM1, STIP1, TEX19, TRIM22, XAB2, ZFC3H1, ZNRD2
Column: fcell-09-651142.nxml--Symbol
Caption: 100 bp which is acquired from the m6A-MeRIP-seq of human islet beta cells. In **Table 2**  eQTL localized in the m6A peaks of genes co-expressed with m6A regulatorsPHF13POGZGAB2C2CD2LNEO1POLR2CLMNB2SGTAXAB2RBM39

Genes (10): C2CD2L, GAB2, LMNB2, NEO1, PHF13, POGZ, POLR2C, RBM39, SGTA, XAB2
Column: fcell-09-651142.nxml--Gene_symbol

Genes (14): ALKBH5, EIF3A, EIF3D, EIF3G, ELAVL1, FTO, HNRNPC, IGF2BP1, LRPPRC, METTL3, RBM15, YTHDF1, YTHDF2, ZC3H13
Column: Table_1.XLSX-Supplemental_Table_1-EIF3C
Caption: We defined gene expression datasets as random variables G, expression of m6A regulators (**Supplementary Table 1**)  Click here for additional data file

Genes (131): ABCC8, ACACB, ADIPOQ, AGT, AKT1, AKT2, AKT3, CACNA1A, CACNA1B, CACNA1C, CACNA1D, CACNA1E, CACNA1G, CD36, CPT1A, CPT1B, CREB1, CREB3, CREB3L1, CREB3L2, CREB3L3, CREB3L4, CREB5, CRTC2, FOXO1, G6PC1, G6PC2, G6PC3, GCK, GFPT1, GFPT2, GSK3B, GYS1, GYS2, HK1, HK2, HK3, HKDC1, IKBKB, IL6, INSR, IRS1, IRS2, IRS4, KCNJ11, MAFA, MAPK1, MAPK10, MAPK3, MAPK8, MAPK9, MLX, MLXIP, MLXIPL, MTOR, NFKB1, NFKBIA, NOS3, NR1H2, NR1H3, OGA, OGT, PCK1, PCK2, PDPK1, PDX1, PIK3CA, PIK3CB, PIK3CD, PIK3R1, PIK3R2, PIK3R3, PKLR, PKM, PPARA, PPARGC1A, PPARGC1B, PPP1CA, PPP1CB, PPP1CC, PPP1R3A, PPP1R3B, PPP1R3C, PPP1R3D, PPP1R3E, PRKAA1, PRKAA2, PRKAB1, PRKAB2, PRKAG1, PRKAG2, PRKAG3, PRKCB, PRKCD, PRKCE, PRKCQ, PRKCZ, PTEN, PTPA, PTPN1, PTPN11, PTPRF, PYGB, PYGL, PYGM, RELA, RPS6KA1, RPS6KA2, RPS6KA3, RPS6KA6, RPS6KB1, RPS6KB2, SLC27A1, SLC27A2, SLC27A3, SLC27A4, SLC27A5, SLC27A6, SLC2A1, SLC2A2, SLC2A4, SOCS1, SOCS2, SOCS3, SOCS4, SREBF1, STAT3, TBC1D4, TNF, TNFRSF1A, TRIB3
Column: Table_1.XLSX-Supplemental_Table_2-INS
Caption: We defined gene expression datasets as random variables G, expression of m6A regulators (**Supplementary Table 1**)  Click here for additional data file

Paper: PMC8168466
